Paper: PMC2633418
Source: Rummagene, which extracts columns of genes from supplementary tables. Genes are given as human symbols even where the study used another organism, and not in the table's order.

Column: v1.xml-Table_1-Gene
Genes (6): IFI6 IFIT1 IFITM1 IFNA1 KCNJ1 MX1

Column: v1.xml-Table_2-Gene
Genes (19): B2M BST2 IFI27 IFI44L IFI6 IFIT1 IFIT3 IFITM1 KCNJ1 MX1 OAS1 OAS3 RSAD2 SLC7A5 SPP1 STAT1 THBS1 TRIM22 WARS1

Column: v1.xml-Table_3-Gene
Genes (13): B2M BST2 HLA-C IFI27 IFIT1 IFIT3 IFITM1 KCNJ1 LGALS3BP MX1 OAS3 SLC7A5 STAT1

Column: v1.xml-Table_4-Unnamed_0
Genes (7): BST2 IFI44L IFIT1 IFITM1 KCNJ1 MX1 RSAD2

Column: v1.xml-Table_5-Gene
Genes (6): IFIT1 IFITM1 KCNJ1 MX1 RSAD2 SPP1
